Source: Rummagene, which extracts columns of genes from supplementary tables. Genes are given as human symbols even where the study used another organism, and not in the table's order.

Genes (6): CDK7 EDAR GAPDH LIPH MB21D2 SKIL
Column: 12967_2026_7721_MOESM2_ESM.docx-0-RT-qPCR_primer_sequences_5_-3

Paper: PMC12866015
